Source: Rummagene, which extracts columns of genes from supplementary tables. Genes are given as human symbols even where the study used another organism, and not in the table's order.

Genes (224): NUP205, LRRN2, SYT4, AXIN1, SGCG, TDRD6, INSIG2, ZNF77, PYGL, RAPGEF2, RRAGA, SMTN, KRR1, TMEM68, ST6GALNAC2, CPSF1, RFTN2, XPA, SYT1, FKBP9, BMI1, MARK3, MEX3C, SMARCA2, WDR41, CFAP144, KLHDC8B, TAF2, GAS7, UTP20, AGXT, PUS3, MLLT3, SSTR5, CFAP47, RGS9, DIAPH2, PLEC, SMTNL1, KRI1, BCO1, MAST2, DMBT1, KLC1, QRICH1, MDN1, RPTOR, TRIM54, ZNF385B, INSR, PLEKHA6, FARP1, TGM2, ACACA, CACHD1, GDF10, PPP2CA, BRWD1, ABCC1, CDK6, PLXNA2, ELF1, DUSP8, SULF1, NR2E1, DIAPH1, TDRD9, USP22, ST6GAL1, PIGQ, PROS1, VCAN, ZCCHC9, EXT2, SULF2, PTK7, PLAAT1, ALS2, FANCB, RLF, RINT1, ACVR2B, TSPAN1, DHX30, POLG, OTOR, SMCHD1, FANCI, NSD1, B3GALT6, ZNF135, GPX4, NGFR, PRDM14, ALOX5AP, NAB2, COL21A1, BRPF1, SLC19A3, POLR2A, MBD5, RANBP2, MBTD1, GDPD5, HOXC9, NUP188, ARIH2, TYSND1, FBXO33, NAV2, SLC12A2, SLC12A3, CACNA2D2, PLOD3, ACVR2A, EXD2, SHISA4, LTN1, GTPBP6, TNS1, SIRT5, ZBTB35, MFSD12, CEP350, PDCD2L, BAX, FRY, RGS16, TSEN2, DDX17, PARP2, ANGPTL2, HNRNPL, CHRNA10, EGFL6, TMEM86A, NDUFA13, ABCC2, EXOSC10, TULP4, SLC7A9, SMTNL2, PACC1, XRN1, ARMC1, GTSF1, DGKG, DNASE1, SIPA1L2, MAP3K4, KBTBD12, SNUPN, SS18L1, PFKFB1, TDRD15, ABHD5, ME2, SLC66A1, DVL3, PRMT2IP, YTHDF2, HMOX2, CHSY1, NMD3, MMP21, TCF7L2, TARBP1, ASTN1, COL3A1, LONRF1, GOT1, THUMPD3, SLC5A5, INKA2, FN1, OSBPL11, MICALL1, LOX, BRD4, CBFA2T3, TMEM209, ZNF280C, MSH2, RUNX1T1, RAD54B, TTN, MAP1LC3C, TRIM55, CEP97, TTC14, XPOT, MMP15, CACNG2, CASKIN1, RGS3, LAMB1, NATD1, ARHGAP24, HABP2, BCAN, HMBOX1, GABRA3, RAB20, RAB40C, POMT2, ARHGAP35, ZKSCAN4, ARL14EP, DLL1, DTNB, FOXO3, H6PD, HS2ST1, CIMAP1A, SIX4, ZEB1, MEP1B, IGDCC3, SLCO4C1, SURF4, MRPL46, SOX1, SHROOM2, CERCAM
Column: 41467_2019_12687_MOESM3_ESM.xlsx-cluster1-Unnamed_4
Caption: Supplementary Dataset 2

Genes (1049): CLINT1, GIT1, FHDC1, CEP63, MPDU1, GATD3, HSD17B8, RIMS2, RAB2A, RGN, NSMF, MAL2, SSUH2, RAPSN, XKR6, DHDDS, PTPN4, SCHIP1, TJP2, DSC2, AKR1A1, DTNB, ARHGAP8, MPHOSPH10, CGNL1, CRIM1, SNTB1, COL21A1, IMPA1, PDRG1, CDC42EP4, IRX5, TFAP2B, SV2C, ALOX5, DNASE2, CFAP70, TRIM8, HDAC4, ZAN, RALBP1, TRAF3IP2, ARFIP2, TTC38, FADS6, EHF, ARPIN, SOX6, TBC1D24, SERPINH1, UBALD1, GNAS, SNRK, MAGI1, RACGAP1, MYLK, ANXA11, RELL1, IGFBP7, PNPLA8, SULT6B1, SHISAL1, STXBP5, GHR, CYP27B1, GALNT14, ADAP1, ECE1, FAM110B, MYOM2, SHANK2, NMNAT2, ADAMTS3, MITD1, CFAP43, AGRN, CADPS, MYH11, MRRF, TECPR1, PLPBP, SIL1, DSPP, LARP4, MDM2, STX17, ABAT, SEMA5A, COG4, B4GALT2, ZNF565, AP1M1, PPP1R16B, CAMK2D, CACNA2D2, SEC61G, PPM1K, TTC7B, PTPRA, KANK3, SACK1G, PDZD8, INTS14, PTPRS, ETV6, MALT1, PARP3, DNAJB11, TMEM62, COL6A2, IDNK, KLC4, BCAT2, PLPP5, HEXIM1, RFESD, CNDP2, POLR3A, STAT5B, SPAST, PNP, ANGPTL2, USP38, SMPDL3A, CLDN9, PTTG1IP, MCM3AP, AMOTL2, ZNF420, PADI4, TGFBI, NIPSNAP2, RHOQ, ENO1, CDS2, PDE1C, PPP3CA, ADCK1, STK40, DUOX1, HMX3, EVI5L, AP2M1, TRAPPC9, FHIP2A, ADAM9, TRIM29, LMBR1, NLGN3, PRSS16, MIDEAS, FBXL18, CPT1A, ELF2, CNTN2, RHOBTB1, ADAMTS14, PSMA4, ACOX3, ARB2A, PIGB, CEP89, CALD1, DAG1, GRM7, OBSCN, TUB, TNS2, CGN, KLC1, ATP2B3, TCN1, CDH2, ZDHHC17, ZDHHC12, GLRA2, C1orf115, GCLC, GRIA4, CIB1, NLGN4X, RBM4, PTCHD1, ATP2B1, TMCC2, SIX1, ADAMTS7, FAM221B, COL2A1, ATOSB, RASD1, PCDH9, PCOLCE, PAFAH1B2, MFSD6, KANSL1, RAB1A, ELAPOR2, SLC24A4, LMNB1, UGT8, LHFPL5, PADI2, PARP4, CHDH, ASH2L, TTPAL, ACLY, FNBP1L, TMEM238, HEXD, MYO16, BTBD10, INMT, NBAS, PFN1, NIBAN1, GIN1, WDFY3, ARID3A, STX16, AACS, GGT7, ADA2, UMODL1, OARD1, HOGA1, LGALS8, ITGA11, SLC22A7, CDIPT, FHL2, CHMP5, KIF3B, GORASP2, RAB3C, CFAP53, ATP8A2, GLT8D1, PADI1, SMIM11, FGD4, PEX1, BTG1, STX11, CYBA, COMP, FBXL4, JAG2, BAMBI, INKA2, WDTC1, PAOX, ENAH, CNBD2, NIPA2, RSPO3, COL6A3, QPCT, ZC3H13, NUDT14, GBP7, BAIAP2, EXOC3, RARB, BCL2L2, NET1, TMX1, GCLM, BAZ1A, CCPG1, YTHDF2, ANKRD13B, ACOT9, IL17B, PCNT, SSU72, MAN2B2, MACROD2, DCLK3, SUSD1, SMAD6, TXNDC5, ARF3, VWA5A, WTAP, GMFB, NT5C1A, RNF135, QDPR, PLCL2, GBP2, SLC2A11, MGAT5, MPC1, CLVS2, SIRT2, MUC2, YWHAE, RDX, RHOU, TMEM134, ACOX1, NBEAL1, SPARC, ABHD12, DNPEP, R3HCC1, ACSBG2, KCNN2, ASAP2, SDC1, PLCB1, SETD1A, HIF1A, ATP7A, RAB15, ITGB3, NCKAP1, AP1AR, PRRG4, HAO1, NOVA1, EVPL, MYO15A, ASIC2, ARHGAP18, LBP, SNX17, DNM3, PKIA, TTC13, DAGLB, REL, SAT1, KLHDC9, REV1, DGKQ, ARAP2, GRHPR, FBP1, CFDP1, SCIN, TMEM87A, SPTLC2, SIX4, PPM1L, RPH3AL, CNRIP1, MMP21, ACSL6, R3HDM4, PITPNC1, MYH14, MARCO, HECTD3, DDX39B, SYNE1, TUBB4B, CPNE3, GOLGA6L22, TSPAN12, ATP2B4, ANXA4, TTC32, STX12, CDON, ZZEF1, ASH1L, SQOR, CBR1, POT1, EPHX4, RAB27A, NMI, PCBP3, ZYG11B, PPFIA2, SLC5A7, CPO, ZFPM1, SMAP2, ITGB5, CYB561, MYH9, SLC75A1, STAMBP, B3GNT6, ZNF628, SRSF5, EPB41L4A, TBC1D2, WNT3, ITPR1, SYT1, SNX6, C1GALT1, SAT2, TEP1, DHRS12, SERINC3, MAPKBP1, CHAD, ABCG2, SKIC8, HBEGF, QSOX1, IGFALS, BRI3, GALNT3, KLF12, WARS1, TOM1L1, MYO18A, FBLN1, SLC35B3, KIF1A, TNR, CYP27C1, FAM47E, PDCD6, COA1, IQSEC2, PPP2R5E, GPR135, UBE2R2, CAPN8, FAM184A, PTGES3, AVPR2, FRMD1, PTGER4, GPR19, EIF2S3, ATP1A2, MPDZ, RHOC, MEMO1, TRPS1, MYH4, GNPAT, CCNI, ANKDD1A, SORL1, SPTLC1, DCP1B, PDE6D, DSC1, TPM1, FGL2, DHRS1, RETN, NAB1, RPS15, CCN1, LMF1, OSBPL6, METTL9, KLF2, ENTPD5, CACNA1D, MSH2, EXD3, ZNF585B, DNAH3, COQ9, NOS2, PLEKHG1, NXPE3, TRIB2, ADGRB3, PARP12, VAV3, ESM1, GFPT1, GDI1, NFRKB, FAM8A1, ABRACL, TMEM243, NR4A1, PALD1, HLF, DSCAM, RALA, PDCD2, BICD2, SLC18B1, PXDN, POU2F1, NFKBIE, DPYSL2, IQCH, BPI, THAP2, LGR4, PHKB, TBC1D5, ADAM19, DENND2B, FERMT2, IGFLR1, ANO2, ADGRF5, ABHD16A, PRDM12, TBC1D10B, DUOXA1, MON2, FKBP15, USP5, GOLT1B, TTC21B, GGH, SLC35G1, ZFYVE21, PDE8B, VPS13B, GCC1, TIMP2, BMPER, ADGRG2, AKAP9, FSD2, SH3GL3, CAPN1, MCAM, ARF6, ZNF497, MYH10, CARD11, KRT8, PDLIM1, TMEM43, PUDP, FNBP4, SAXO6, AGR3, MGAT4C, NIBAN2, SEMA5B, DHX16, DBNL, ADAM17, ZNF729, ZNF787, PYGL, SLIT3, FAM89A, CD82, ORMDL3, ZCCHC3, STX5, PLEC, CALML5, EHD3, EIF2B3, KAT5, CEP170, SLC16A4, ADGRV1, ABCC8, OLFM3, PPT1, SPAG17, KLF6, EXT1, MSX2, SGSM3, RHPN2, ITGA5, SPECC1, IYD, AHR, FSIP1, MYO6, ST6GALNAC2, UPK1B, HTR5A, NAGLU, DAAM2, NTN4, TFCP2, MEIOB, CSTB, TREX1, RALGAPA1, ZNF474, ARAP1, EPDR1, DMBX1, FOXP1, ACOD1, RSU1, DYNC2LI1, ARHGEF33, MYL6, MIER1, PPFIA1, GPD2, CEBPB, LRRC17, CAVIN2, LRRK2, GNG2, ADRM1, TSLIG1, SNAP25, ANTXR1, CSRP1, COL12A1, TNF, ZBTB35, SYTL1, SPNS1, UBE2A, TBC1D30, INPP5F, DHRS4, SLC6A8, SARDH, VPS41, TM9SF4, HARS1, SOX10, ERCC1, CHIA, SLC1A5, CUL9, CLPB, CBFA2T3, STARD3NL, TMEM38A, NEUROD1, GM2A, ARHGAP15, PTRH1, HINT1, COPB2, TRAF3, CFAP61, DST, NTRK2, ADRA1D, ITGA2, CRY1, CENPV, PARP15, NCOA7, SHE, CEP290, TNIP3, PKP3, STUB1, C1R, ARF4, GSTZ1, FANCC, TRMT61B, ZNF608, SV2A, RIPK2, ACTR3, PRADC1, FNBP1, WNT1, ANXA7, RNF11, ASMT, CACNA1G, COL5A1, DENND11, TMEM164, PPP1R9A, PDLIM3, HTR4, TMC5, CASD1, FBXL13, USP36, EGFLAM, ID2, RRAGC, GSTM1, ABCD4, FADS3, BMP3, PLIN3, ELF1, RAB5A, PSMD12, SLC45A3, PSMD13, OLFM1, EIF5B, CAP1, GLRX, DPAGT1, RFX6, APPL1, FRMD3, CNOT3, TNFRSF14, SMIM14, CFAP54, YPEL1, SHPRH, COL1A1, CORO7, POLR2A, RIGI, MARVELD3, SRD5A1, SERPINF1, TGFBR2, DENND3, C7orf25, ENC1, PIK3AP1, SERPINB1, PRTG, SPTBN1, PTPRN2, GSR, TUBG1, ATP2A2, B3GNT2, FLOT1, DCDC2B, VWDE, TNFRSF11B, CTSC, PPP1R10, TMED4, EEA1, ITGA7, SEC23IP, AP3B1, TMSB10, MME, RUSC2, NRARP, NEU2, LIMS1, IKBKB, FAM234A, AQP4, TSPAN15, CACNG2, HOOK3, NDUFV2, TTC1, WAS, DDT, LRP12, BDH1, PTBP2, RND3, CARMIL1, OSR2, DTD1, ARID5A, LMO7, AVIL, VGLL4, SLC38A3, TRIM25, MFRP, TANC2, DSP, TLN2, TMEM59L, TMPPE, PRDM8, EXOC6, SNX10, MYO9A, SH3GLB1, GAK, PLCXD1, NEK2, TIMP3, LGALS3, URB2, TM9SF3, SCN1B, HHIP, CYTH1, SGK1, DPM1, EML1, CASKIN2, CMBL, ELK3, KIF3A, KCNJ3, LMX1B, NUCB2, DERL1, PTPRO, COL14A1, PRKAR1A, EIF2AK4, USH2A, DIAPH1, RBMS1, COMMD9, DHPS, STOM, CYP51A1, ZNF596, AHCYL2, RAB11FIP2, SLC16A8, OGFR, SREBF2, DOCK5, NRP1, SYT2, COL22A1, PIGN, DNAH5, CNTLN, CCDC50, FBXL14, TLX1, ANKFN1, SNTG2, MPRIP, TM9SF1, PHYH, S100A1, RTKN2, PPP2R3A, NEK10, CERS2, PAX6, VPS50, RAB13, ALDH18A1, CYTH2, NDUFB6, LAPTM4A, NHLRC2, PIR, EIF2B5, ATXN2, OSBPL5, CAPZA2, SVIL, SFMBT2, SIGIRR, FREM2, FGD6, RMDN1, DCTN4, RABAC1, PSMC1, CDC42BPB, CALB2, CEP120, MELTF, HDAC10, HES1, EFHD2, PRSS12, SCGN, SYT14, SEC13, IRAG2, APMAP, WNT7B, LOXL3, SASS6, MAPK12, SULF1, UFL1, PSMG3, DPY19L3, ARHGEF26, ST8SIA6, C1orf146, LRATD2, OLIG2, BBS10, TPD52L1, DNAJB13, DNASE1, DDOST, DCLK1, TAB3, PARVB, NIPAL2, MOB2, TRAPPC10, TLCD1, POC5, SMARCA5, KLHL28, SLC9D1, ADHFE1, ARHGEF4, MYT1L, ATF2, TFE3, REEP1, OLFM4, RASSF2, COPA, COG7, YY1, FNTB, GXYLT1, CTNNAL1, CTSZ, FBXO32, RECK, NAPEPLD, MYO5B, GBX1, FAIM2, GALNT9, MAPRE3, PARP6, WNT9A, FAM3D, PPP1R14B, RERG, AP2S1, RBM25, WFS1, PHLDA3, ZNF837, CHP1, RAB5C, DNAH10, NOS3, ESRRG, DRC4, MAP2K2, CRYBA2, NLRP2, RASGRP3, TPD52, FLNC, UBE3B, TFF2, BRI3BP, ITGA10, KSR2, ITPRID2, HPCAL1, CCDC47, NUAK2, PLBD2, SPART, PTPDC1, BOK, LMCD1, PPP2R3B, MCL1, SLIT1, SKIC2, CPNE8, TICAM2, NID1, ZNF469, CELF2, TFPI2, GNAI2, MEGF6, RSPH3, PC, DGKB, DPP4, IL17D, PENK, HSDL1, GLB1L2, EEPD1, ZFHX4, CMTM7, SLC25A27, IRF6, SIRT4, PFKP, MTUS2, GNAL, CETN3, GSN, SETD9, NCOA5, NEK5, ARL9, IQGAP1, TNS1, LRRC9, ATP6V0A4, RND2, DOT1L, BCAR1, IST1, YWHAB, BNIP1, NHLRC3, TNK2, DCX, SASH1, CSK, ZNF574, UBQLN1, B4GALT6, SORCS2, GALNT12, ADD1, FOS, APLF, IER5L, TNS3, TCP11L1, HIGD1A, COL28A1, NACA, CNTN1, RNF213, NRBP1, RND1, PLXNB1, HEXB, PRDM15, SLC68A1, UNC5C, TMX3, IQSEC1, P2RY1, ECE2, PARP9, SIAE, ADRB1, TRIM65, FRAS1, SLC39A3, FDPS, COL3A1, KCNK10, DNMBP, ARHGAP9, LRP2, SULT4A1
Column: 41467_2019_12687_MOESM3_ESM.xlsx-cluster2-Unnamed_4
Caption: Supplementary Dataset 2

Genes (368): TMPRSS15, MDGA2, ABCC1, SERP2, SLC25A1, RHBDF1, CXXC5, PDZD2, TTC27, UNC5C, DHDDS, SIGLEC15, PPP3CA, IDH3A, KIF13A, ADCY8, KIFAP3, GFRA2, SFSWAP, BCL6, MAN2A1, EBF3, TRPC5, FMNL2, CYRIB, CYSLTR1, DOCK7, NFATC4, SH3PXD2B, FHDC1, RAPGEF6, ERO1B, ABLIM1, NKAIN2, PALS1, SCRT1, RNF223, DLC1, TM7SF2, AK5, ADCY5, RAB8B, ZNF420, GRHL2, IL16, SATB2, TLN1, CLIC5, MYBPC3, CCDC57, RAB7A, ITGA5, SMOX, ZNRF2, DHRS7, BFSP1, REEP1, B3GNT7, SAMD5, NPR1, DRD4, DPYSL2, EFNB1, CARMIL1, GRIA2, DIP2C, SLC35A2, RUNDC1, LCP1, ASIC1, TLX1, PFKFB2, WNT7B, ZBTB4, LRRK2, TREX1, COL6A3, CNN3, SPAG17, SH3GLB1, GNAO1, PDIA5, BAIAP3, CEP170, ACBD3, DIPK2B, PLA1A, PELI2, SOSTDC1, DTX3, FLII, ATF4, BLNK, VIT, CYTH2, ADGRV1, SH3GLB2, UGP2, PRR16, S100P, TBC1D13, COL5A2, MMP13, MOXD1, EPB41L3, P2RY4, PPP3R1, APBB1IP, BEST3, XPO7, ARHGDIA, GLRA2, RPL18A, PARVB, SEMA3D, ANXA13, DTNB, CADM1, MYO10, THBS3, ZNF516, COL5A1, PBLD, ZEB2, LRRN2, CAP1, SAXO6, THSD4, ZNF497, LRIG3, ETS1, LMO3, MED20, MAPKAPK2, ABCC3, TRIM8, DNAJC3, IGFBP3, NTF3, COL11A2, P4HB, PIPOX, KCNK1, RASD1, TRIM5, GAREM2, CACNA1I, MDH1B, EPS8, TGM1, PIGB, SYTL1, ABCC8, DEDD, RIBC1, CACNB4, ECE2, TMPRSS9, ANKMY1, EFNA3, ANKH, SRPK2, GFRA1, PRUNE2, RNF213, SEC23A, DISP1, MFAP1, RS1, NPAS3, ASAP2, POPDC1, MUC5AC, ITSN2, FYB1, SNN, STX12, PPARA, GPRC5C, ARL4A, PLEKHG4B, SLITRK5, CYP26C1, TACR3, COL3A1, CCDC47, NGFR, ACP6, SHANK1, SHANK2, IL13RA2, AGMAT, PGM3, RAB23, CASP7, XPNPEP2, PEX5, FHOD3, PLEKHG1, ERBB4, COPA, CEP350, SYT9, GSN, LIPM, PRORP, PDGFC, TSPEAR, DHRS9, ABCF3, FGG, CYFIP1, OBSCN, TGFB2, MKNK2, ADAM10, COL4A5, CPO, LRRN1, ADAMTS7, AMPD2, SLC16A6, NDUFA2, CTSL, CNTNAP5, RAB30, P2RY1, MUC5B, ABCC9, KIF5B, PTPRS, KCNA4, HS3ST3A1, HID1, HSP90B1, TAB1, FBP1, FA2H, CPB1, LRAT, COL28A1, DOK6, MYH3, MACF1, KIT, RPE65, ABHD3, TECPR1, SCGN, GLRB, TPP1, IGSF10, SASH1, SGK3, EDIL3, TPM4, PPP1R42, ADGRD2, ZNF358, SYT10, EDNRB, SDC4, SDK1, PLEC, TCAF2, RBM25, EPYC, NHERF2, ZBTB35, MYT1L, COL14A1, VAV3, RGS20, SOX6, PLCB1, LTBP2, COL1A1, CAV1, USP8, TEX264, SDK2, ACE2, CFAP74, DNMT3A, GGA1, RAB32, CYFIP2, CRNKL1, STRADA, JPH2, ZAN, PIK3CG, MARCKS, NELL1, CFL2, SEC24A, CNGB1, NFATC1, CYP1A1, TSPAN12, PRSS12, NEU2, MTDH, PLOD2, ITIH3, ASPSCR1, KAZN, EIF2A, COL4A6, RASGRP3, LOXL3, SOX21, SEC23B, CDH15, NFASC, GUCY2D, SLC22A8, HERPUD1, ATOH1, TMEM45B, ZFHX3, VPS13A, CDK5R1, UNC13A, FBXO16, ST8SIA1, KIAA1549L, JUN, ARHGAP15, MATN3, IFFO1, TRPC4, PPP1R13B, MYH7, TSPAN33, ANKFN1, AASS, GAB1, KLF15, CDH2, RTN4R, STOM, NTRK2, RIPOR1, LINGO1, NPHS1, VPS33A, MMP17, DNASE1, GRIA4, MAPRE3, ZNF469, ARL5B, TFCP2L1, CADPS, SLC2A11, C1QTNF5, OSBP2, IGFBPL1, PTPN4, CRY1, MYO1E, ADGRL2, TRIM14, CAB39, TMBIM4, KIF5C, PCSK2
Column: 41467_2019_12687_MOESM3_ESM.xlsx-cluster3-Unnamed_4
Caption: Supplementary Dataset 2

Genes (39): ANKFN1, RET, DNAH10, RUNDC3A, VCPIP1, DOCK9, DGKZ, PRDM8, PLEKHM2, PDE10A, SFMBT2, GTF3C1, SLCO3A1, ANXA4, HDAC5, KIAA0319L, PLS3, FDX2, GRIK2, PPFIA3, EGLN1, NFKBIL1, DOCK11, SMARCC2, CLIC6, MAN2B1, KLHL14, GCNT3, SLC15A2, PODNL1, AP3D1, SLC2A5, LTBP2, TMEM121, CUL2, GBF1, CCDC24, ACP6, ASB2
Column: 41467_2019_12687_MOESM3_ESM.xlsx-cluster6-Unnamed_4
Caption: Supplementary Dataset 2

Genes (403): VPS33A, SLC5A7, MYZAP, MET, GALNT14, FERMT2, CLDN18, DAPP1, MAPK8IP2, FGFBP3, SHQ1, DIP2C, RAB3GAP2, DNASE1, KIAA1217, TM7SF2, LYVE1, ZNF729, BBX, WDR1, UGP2, MAL2, KCNA3, CIT, AGPS, SSR2, UQCRC2, NEDD4L, IVD, IGF1, PDIA6, PRAG1, RNFT2, GALNT10, TRAPPC8, UBL7, VWA5A, SMARCB1, CPE, IFI44L, ADGRB3, PACC1, ALG5, SIAE, SLC25A20, GPX2, RAB13, BAHD1, CCS, MSX2, EXOG, SHROOM2, DOT1L, RYR2, PDE2A, GDPD1, GBE1, DGKZ, SDK2, PIGW, OS9, ZFHX4, GBP7, RSPH6A, SCN3B, AGXT2, DUSP4, BMP4, FZD6, ST3GAL5, GALNT1, CHN1, WDR74, RENBP, P4HB, RIBC1, POU4F2, TPRA1, SVOPL, MAN2B1, MFF, GLRX, CTNNB1, FGF9, TRPM5, GOT1, GADD45B, INPP5A, SEMA3F, RAPGEF1, ZNF700, MYOF, ACO1, GUCD1, RBM25, CCN4, PSMA4, CRELD1, JAK2, USP8, PKM, STOM, MAN1B1, PRDM9, CSK, NFATC2IP, IQCH, EVPL, IRX5, SGPL1, KLHL32, CALR, ADCY1, PARP15, SYTL3, GRB14, CSPG5, NDUFA2, PPP1CB, GTSE1, CNGA3, ZFHX3, ADAM10, TRABD, FKBP3, SLC27A6, FRMD4B, ARPC2, DNAJB13, TPP1, ONECUT3, PPM1A, GTPBP1, TPM1, FMNL3, SLC5A11, MNX1, FOCAD, DOC2B, POPDC1, BIN3, DAZAP2, MEF2B, FLNC, MRPS30, SREBF2, E4F1, KLHL2, USO1, AXL, SGSM3, SPTAN1, PLIN2, RNF13, DNAAF10, GRID1, WWOX, ZNF628, HMGCS1, MATN1, AK5, ABCC3, AP2B1, COL4A5, TTC28, RAPGEF4, TRPS1, BAIAP2, MYO16, PHKB, PCDH18, COL14A1, NSDHL, CHST5, MBNL3, FLNB, TBK1, KLHL31, ACTN4, SEMA6B, MYO1E, MAPK10, PLEKHA1, SMTNL1, ZDHHC4, NLRP12, ODC1, FAXC, MAP3K2, LMTK2, PLBD1, MCC, GALNTL6, AP2M1, ANKMY2, MCM3AP, PYCR1, LRRC10B, CYRIB, RASAL2, SLC2A8, PLEC, NPTN, RAB35, ST6GALNAC2, DNAJC3, VGLL4, RFESD, AKAP9, TPRG1L, SP9, NXPE3, MAB21L4, PMP22, KCNK16, ARID1B, DLC1, ABHD3, ZFHX2, CKM, ANLN, ZNF497, CLCC1, ECE2, CNKSR3, CACNA1D, SLC13A1, CIMIP7, MLKL, MGAT4C, FBXO10, CAPN9, DICER1, BCAM, ORC1, TM9SF2, JRKL, KCNB1, GAS1, WWP2, ACP6, WNT3, PARP1, ATF7, STS, MIEN1, ZAN, ALOX5, MYL6, MECP2, STRIP1, SV2C, B3GNT3, AVIL, SLC37A2, PGD, PHPT1, ATP8A2, GOLGA3, HCK, HCN1, CD9, SCUBE1, RAB27A, ITGA9, RET, MICOS10, MCTP1, ETS1, ACADVL, PDIA3, RGS7, PYGM, ATP2A2, NEFM, HMCN1, WFDC3, SLC38A12, EIF2A, KIF6, RAB23, KIF5B, VPS37B, RAB6A, CDC42EP5, PPP4R4, BHLHE40, LRRK2, KLHL14, SDCBP, JAG1, SLC8A3, PTRH1, DUSP7, CHMP3, MOXD1, ANXA5, OAT, MATN2, NR2F1, ACTN3, CAPN3, TSC22D1, IARS1, AGL, OSBPL2, TMEM120A, GSTT1, TACR3, CNIH4, RSAD1, LRRTM3, COG2, MRPS34, TRAF3IP2, SCAMP1, IQGAP1, PRKAA2, ZDHHC6, MTHFSD, GALNT13, IRAK4, PBDC1, ZBTB11, NSMCE2, HDAC6, CLCN3, MSMO1, COL11A2, MANF, CACNG3, KNL1, NECTIN1, PTPRB, PLAAT1, BARHL2, RBMS1, GNG13, HRG, BCL2L14, SKIC2, RORB, RAB10, IGFLR1, TOMM70, VASH2, MFAP3L, TSC22D2, GSKIP, CHMP1A, SLCO1B3, NIN, PITPNB, SERP2, TTLL5, VAC14, ZW10, RAB9A, MYH3, OPN3, DSCAM, IRF2BPL, COL5A2, TMEM181, ARCN1, PDGFC, RBKS, CNTLN, CTXN3, SERPINB1, LMNA, ZSWIM6, PRRC1, TUBE1, LRP4, MTF2, ZNF420, AMN, KRT9, LASP1, MICAL3, CHRNA10, SLC12A5, GCNT3, ATP8A1, TFAP2B, ARF4, TRHDE, TENT5A, GLB1L2, ITM2B, SCIN, GAREM2, MTSS2, LANCL2, CD109, BNIP3L, METTL27, HTR4, ZCRB1, SFRP5, PTPRS, GSN
Column: 41467_2019_12687_MOESM3_ESM.xlsx-cluster7-Unnamed_4
Caption: Supplementary Dataset 2

Genes (66): CYSLTR1, ARSD, AP3M1, TRAPPC10, PPP1R9A, EML5, GPRC5C, IL12B, PTPN12, COL1A1, SCMH1, MYMK, ACSF3, DOK7, GBA2, ATP2B3, XRN2, TRAPPC1, TPD52, ABCC1, INSM1, OBSCN, SATB2, B4GALT2, ZNF253, DSCAM, SLC1A2, MAP3K19, ARHGAP39, SORL1, NOX4, UBE2R2, CPNE3, DPEP1, ANKRD28, THSD7B, SOD1, HECW2, NR1D1, PPFIA1, RAB3GAP2, VPS13B, CACNA1S, EFNB1, EVI5L, DHDDS, MUC1, AMN1, PRKX, PPIE, DLC1, MARCKS, LAMA3, MYO18A, ZRSR2, PAK1, NRXN3, PPM1L, ZNF596, COG6, PIK3CG, THAP2, FMNL2, DMD, RIPK4, IRF8
Column: 41467_2019_12687_MOESM3_ESM.xlsx-cluster9-Unnamed_4
Caption: Supplementary Dataset 2

Genes (36): GALNT18, ADGRB1, FAM120B, PTPRD, RNF213, STK10, MYO10, ARHGAP15, ADGRB3, SLC12A5, PLEK, TRPV4, EDNRA, KLHL14, MEGF8, CMPK1, CNTRL, ITIH6, CAPN1, DNHD1, C1GALT1, STXBP5, ETFRF1, DNAJB4, AAK1, SRMS, PTPRF, MB21D2, LMTK2, GPC6, CIPC, COL5A2, FAM78B, TSPAN18, ZNF596, GRAMD2B
Column: 41467_2019_12687_MOESM3_ESM.xlsx-cluster11-Unnamed_4
Caption: Supplementary Dataset 2

Genes (50): ST6GAL2, RNF114, CFAP69, YWHAG, CIART, FOXD3, CANX, PLEKHF2, ARFIP2, ECT2, SMYD4, LIMS1, UGP2, SEC61A2, ASPA, TBC1D16, TMED7, ATL2, POU4F2, FUS, HID1, STX1B, ZNF385B, B9D1, STXBP5, EXOSC6, APBB1, SPOCK3, PNN, RAP1A, DSCAM, ERBB4, ZNF510, CRHBP, DSCAML1, APBB2, FLCN, PARL, COQ8A, ZNF366, GCNA, POLR3GL, CCR10, NXNL2, ITGB1, PHYHIP, WRAP73, ACBD3, PLEC, SLC39A12
Column: 41467_2019_12687_MOESM3_ESM.xlsx-cluster12-Unnamed_4
Caption: Supplementary Dataset 2

Genes (56): GGA1, SUCLA2, SACM1L, ACO2, CD109, LLGL1, TRAPPC8, ANKMY2, GIT2, GCSH, USO1, PRKAR2B, SNX16, ZFPL1, HMX3, PSMB2, SGMS1, EML1, ADPGK, UGP2, STRADA, ATP6V1D, ABCC1, GBP7, EHD3, SLC1A3, EXOG, FBXL3, PRSS16, RPL24, OCRL, ABCC3, PARP14, TSG101, EPHA3, DCUN1D3, USP31, CPSF3, PTGR1, PLS3, HYI, TNNT2, BRI3, TBC1D23, LBR, ATP5MC3, TEX14, PRLH, TEX9, MCM2, CORIN, ATP6V1H, DCUN1D1, PPP6C, GBP2, GMFB
Column: 41467_2019_12687_MOESM3_ESM.xlsx-cluster13-Unnamed_4
Caption: Supplementary Dataset 2

Genes (86): BOC, WDFY3, RBM47, COL1A2, CLASP1, STS, PRG4, NKAIN1, RPH3AL, IDH3A, BMAL1, TRPM3, ARAP1, ACKR5, FAM78B, CYP51A1, PSD, CELA2A, TNR, LRP2, TMEM234, RIT2, PRSS33, CEP350, GPALPP1, LTBP2, ASTL, ASRGL1, CFAP61, SYT13, DOCK3, TCP11L1, PIK3R5, BARHL2, CEP85, RBFOX3, MEMO1, RBFOX1, DBH, COL7A1, NSF, P2RX4, PAPPA2, RYR2, ACE, TERF2IP, MAEL, ALDH1L2, FYCO1, RIPOR1, UBE2N, CACNA1I, SSH2, M1AP, GOLGA6L22, KIF13A, MAPRE3, MRAP2, AHR, PAPPA, MYO1F, SPTAN1, VPS13B, FGD4, ADAMTS7, THSD7B, FOXRED2, LPAR6, C6orf47, LRP1, GNAS, PRTG, PPFIA2, CGNL1, RIDA, ABCC9, IRAK1, IRF4, CALHM6, LAMA3, DNAJC13, DTNA, NKAIN2, LAMA5, GAREM2, ATXN8
Column: 41467_2019_12687_MOESM3_ESM.xlsx-cluster14-Unnamed_4
Caption: Supplementary Dataset 2

Genes (14): POU4F2, RFX6, HGF, PRDM12, EBF3, KLF6, TEAD4, ETS1, PAX5, GRHL2, SMAD6, SOX10, SIX1, BCL2L2
Column: 41467_2019_12687_MOESM5_ESM.xlsx-co-binding_analysis-Unnamed_7
Caption: Supplementary Dataset 4

Paper: PMC6795873 (part 3 of 3)
